Paper: PMC6829616
Source: Rummagene, which extracts columns of genes from supplementary tables. Genes are given as human symbols even where the study used another organism, and not in the table's order.

Column: cells-08-01214.nxml--Target_Gene_Signaling_Pathway
Caption: the connection of miRNA with breast cancer. These new studies are summarized below in **Table 1**  The miRNAs involved with breast cancerApoptosisTRIM25Wnt/β-catenin signalingSOCS1TRIM28SOX3α1-AT; PI3K/Akt/mTOR signalingPAK2CPSF4ZEB2 signalingAKT-ERK signalingWNK2GRB7TCF4; Hippo-YAP/TAZ signalingRUNX2TRIM3PKCαDEPDC1CD147ESR1PIK3CBSnailAPCMycERBB3Notch signalingsirtuin-1uPACDC25ACOL1A1PDCD4ZEB1Notch1LGR5; Wnt/β-catenin signalingSOX9; PI3K/Akt pathwayCDK1CYLDDDR1DVL1/Wnt/β-catenin signalingSOS1Wnt-β-catenin signalingcyclin E1KIAA1522RASSF9ATF3BAP1ZIC2EZH2Wnt1RAGEIGF-1RPTENKRASICT1CBX4RQCD1; EGFR/PI3K/Akt pathwayRap1a; MAPK signalingRUNX3SPIN1RAB5BACVR1ROR1PLAGL2ZEB1, CDH2 and vimentinCEP55AKT3VDRDCLK1Fbxw-7Rab25SMAD2IRS1AQP1MMP3ING2LATS2VEGFPDCD6FOSL1STMN1BTG2TUSC5; p38-MAPK signaling
Genes (43): FOSL1, IRS1, BAP1, ING2, AKT3, RASSF9, SOS1, CYLD, COL1A1, PTEN, AQP1, DCLK1, CDC25A, MMP3, CEP55, ROR1, ACVR1, RUNX3, STMN1, EZH2, SPIN1, NHSL3, CBX4, PDCD4, ATF3, DDR1, ERBB3, ZIC2, ZEB1, PDCD6, BTG2, VDR, SMAD2, LATS2, RAB5B, KRAS, WNK2, PLAGL2, CDK1, VEGFA, MRPL58, TCF4, GRB7
